Gene lists read by software from the paper's tables and supplementary files (Rummagene). Names were converted to human gene symbols, whatever the organism studied; row order is not kept.

Genes (14): MMP14, MMP7, MMP3, MMP10, MMP17, MMP16, MMP2, MMP12, MMP13, MMP19, MMP9, MMP8, MMP20, MMP1
Column: 41598_2024_Article_83735.nxml-Table_1-Exposure; 41598_2024_Article_83735.nxml-Table_2-Exposure; 41598_2024_Article_83735.nxml-Table_3-Exposure; 41598_2024_Article_83735.nxml-Table_4-Outcome; 41598_2024_83735_MOESM5_ESM.xlsx-Table_S1-Unnamed_1; and 2 more

Genes (15): MMP16, MMP20, MMP14, MMP2, MMP19, MMP7, MMP13, MMP3, MMP1, MMP8, OCA2, MMP9, MMP17, MMP10, MMP12
Column: 41598_2024_Article_83735.nxml-Table_5-Outcome; 41598_2024_Article_83735.nxml-Table_6-Outcome

Paper: PMC11697021
